Source: Rummagene, which extracts columns of genes from supplementary tables. Genes are given as human symbols even where the study used another organism, and not in the table's order.

Genes (64): ACTG1, FGFR3, LHFPL5, CHD7, HGF, POU4F3, SLC4A11, SOX9, GJB2, MARVELD2, FOXI1, EDNRB, GJA1, SNAI2, MYO15A, MYO1A, FGFR1, COL2A1, SLC19A2, DIAPH1, KCNQ4, SOX10, TECTA, TRIOBP, EYA4, SLC26A5, HOXA2, OTOF, GPSM2, CACNA1D, COL9A1, COL4A4, GATA3, COL4A3, PJVK, OTOG, CRYM, PTPRQ, ADGRV1, DSPP, GIPC3, MYH14, USH2A, SOBP, COL11A1, GSDME, EDN3, COCH, HOXA1, COL9A2, SEMA3E, TNFRSF11B, SIX1, EYA1, MITF, IGF1, GJB3, ATP2B2, WHRN, ILDR1, GJB6, KCNJ10, GRHL2, ESRRB
Column: 12920_2019_531_MOESM1_ESM.docx-0-Gene
Caption: loss, peripheral blood samples were submitted for testing with commercial exome sequencing panels, either HearingCare_**1**  Table S1. Gene list of diagnostic hearing loss panel (HearingCare). (DOCX 42 kb)

Genes (57): CLRN1, DLX5, SMPX, LOXHD1, COL4A5, TMC1, USH1G, PDZD7, KCNQ1, SLC17A8, TIMM8A, SLC26A4, OPA1, PDSS1, FGF3, MYO6, LRTOMT, MYO7A, DIAPH3, TJP2, PRRX1, GLI3, CDH23, FGFR2, KCNE1, TPRN, CEACAM16, USH1C, PRPS1, SERPINB6, MSRB3, TMIE, TCOF1, STRC, CCDC50, RDX, PAX2, ALMS1, BSND, WFS1, DIABLO, PHEX, PAX3, NDP, MYH9, PCDH15, LRP2, SERAC1, POU3F4, TMPRSS3, SIX5, ESPN, SMAD4, OTOA, GRXCR1, CLDN14, MYO3A
Column: 12920_2019_531_MOESM1_ESM.docx-0-Gene_1

Paper: PMC6540452
